Paper: PMC9988199
Gene lists read by software from the paper's tables and supplementary files (Rummagene). Names were converted to human gene symbols, whatever the organism studied; row order is not kept.

Column: 41422_2023_792_MOESM3_ESM.xlsx-FACS_T_cell_response_D126_140-Secreted_cytokine_concentration_in_supernatant_Day_140
Caption: and statistics in this study are included in main text or Supplementary information, Data **S1**  Supplementary Data S1
Genes (8): IL5, IFNA1, IL13, TNF, IL2, IL4, IL10, IL6
